Gene lists read by software from the paper's tables and supplementary files (Rummagene). Names were converted to human gene symbols, whatever the organism studied; row order is not kept.

Genes (8): C12orf57, C6, C2, C3, C9, C4A, C7, C5
Column: fonc-12-860159.nxml--Natural_atomic_charge_a_u
Caption: natural charges of Pt(bipy)Cl4, Pt(dach)Cl4, and Pt(en)Cl4 at the LSDA/SDD level are displayed in **Tables 4**  Natural atomic charges for Pt(bipy)Cl4AtomC1C2C3C4C5C6C7C8C9C10N11N12Pt13

Paper: PMC9161155
